Paper: PMC5483895
Source: Rummagene, which extracts columns of genes from supplementary tables. Genes are given as human symbols even where the study used another organism, and not in the table's order.

Column: jm6b01309.nxml--receptor
Caption: and design novel chemokine receptor ligands through structure-based in silico methods24,26−29 (Figure 22 and **Table 1**)  Overview of Prospective Structure-Based Virtual Screening (SBVS) against Chemokine Models and Crystal StructuresaCCR3CCR4CCR5CXCR4CXCR3ACKR3/CXCR7
Genes (5): CCR3, CCR4, CCR5, CXCR3, CXCR4
